Gene lists read by software from the paper's tables and supplementary files (Rummagene). Names were converted to human gene symbols, whatever the organism studied; row order is not kept.

Genes (7): SCAF11, TIRAP, NLRC4, TNF, IL18, CASP9, GPX4
Column: Table_2.XLSX-Sheet1-Supplementary_Table_S2_7_pyroptosis-related_genes_with_p_less_than_0_2_screened_by_univariate_COX_regression
Caption: pyroptosis-related genes, CASP9, GPX4, IL18, NLRC4, SCAF11, TIRAP and TNF, significantly correlated with prognosis (**Supplementary Table 2**)  7 pyroptosis-related genes with p less than 0.2 screened by univariate COX regression  Click here for additional data file

Genes (33): NOD2, IL18, NLRP6, CASP6, CASP4, GSDMD, NOD1, TNF, PJVK, CASP3, GSDMB, CASP1, TIRAP, NLRP1, GSDMA, NLRC4, PLCG1, PRKACA, NLRP3, IL1B, IL6, GSDMC, NLRP7, CASP9, CASP5, CASP8, AIM2, NLRP2, GPX4, PYCARD, SCAF11, ELANE, GSDME
Column: Table_1.XLSX-Sheet1-Supplementary_Table_S1_33_pyroptosis-related_genes
Caption: In this study, we extracted 33 pyroptosis-related genes from prior literature (**Supplementary Table 1**)  33 pyroptosis-related genes  Click here for additional data file

Paper: PMC9133489
